Paper: PMC10518292
Gene lists read by software from the paper's tables and supplementary files (Rummagene). Names were converted to human gene symbols, whatever the organism studied; row order is not kept.

Column: 10787_2023_Article_1272.nxml--Gene_mutations
Caption: As demonstrated above, COVID-**1**  Immune gene mutations associated with MIS-C (table adapted from ref. (Schulert et al. 2021; Cron 2022; Sacco et al. 2022; Vagrecha et al. 2022)Genes related to innate immunitySOCS1XIAPCYBBTBK-1NLRC4IFNB1TLR3MHC class I genesHLA-A*02, HLA-B*35 HLA-C*04fHLH genesPRF1LYSTAP3B1DOCK8UNC13DSTXBP2STX11
Genes (13): SOCS1, IFNB1, TLR3, XIAP, NLRC4, STXBP2, CYBB, PRF1, STX11, DOCK8, LYST, UNC13D, AP3B1
